Paper: PMC3680398
Gene lists read by software from the paper's tables and supplementary files (Rummagene). Names were converted to human gene symbols, whatever the organism studied; row order is not kept.

Column: pone.0065328.s009.docx-0-DHTD_2_TE_280K
Caption: standards as well as by NMR (Figure 3, Figures S3, S4, S5 and S6, **Table S1**)  1H and 13C NMR chemical shifts of DHTD (2), roquefortine D (3) and glandicoline B (6) in DMSO/CDCl3 at 320K and 280K, respectively (δ in ppm). (DOCX)  Click here for additional data file
Genes (14): POLR3H C12orf57 NUCLEOLIN C2 C5 C9 BBS9 PLAC8 TBL1XR1 SUPT20H C3 C6 C7 C4A
